Paper: PMC5686624
Source: Rummagene, which extracts columns of genes from supplementary tables. Genes are given as human symbols even where the study used another organism, and not in the table's order.

Column: js-01-625-st1.docx-0-Gene_Name
Genes (45): FADS2, SAA2, CHIT1, ACP5, CCL7, GYS2, CHRNA1, KCNA5, COL11A1, KRT15, MS4A6E, DCHS2, CSN1S1, MOGAT2, THBS4, CD52, DCSTAMP, NNAT, FYB2, STMN2, KRT5, SLC27A2, CFAP221, ATP6V0D2, ALDOC, UNC13C, SCD, GOLGA7B, KRT7, DEFB132, LRRC15, SEL1L2, ANGPTL8, CYP3A4, ANKRD30B, TM4SF19, HP, CRTAC1, DNAJC5B, KLHDC7A, SLC6A15, KRT16, TREM2, CHAC1, MUC16
